Source: Rummagene, which extracts columns of genes from supplementary tables. Genes are given as human symbols even where the study used another organism, and not in the table's order.

Genes (18): NDUFS8 LDHA ACO2 PKM CD8A CS NDUFA13 HK1 HK2 IDH1 PDP1 MPC1 AR LONP1 SDHA DLST IDH2 PFKP
Column: 41419_2025_7449_MOESM1_ESM.pdf-0-Antibodies

Genes (22): F8 C6orf47 F2 ATP5PF PRB3 F11 MSH5 USE1 WHR1 BAG6 UBA7 CENPX F3 ARHGEF15 ELSPBP1 F10 CLIC1 F12 F9 F7 GPANK1 F5
Column: 41419_2025_7449_MOESM2_ESM.pdf-6-D6

Paper: PMC11840119
